Gene lists read by software from the paper's tables and supplementary files (Rummagene). Names were converted to human gene symbols, whatever the organism studied; row order is not kept.

Genes (6): CD14 CD33 FUT4 IL3RA NCAM1 THBD
Column: JBB2011-251679.nxml--Unnamed_0

Paper: PMC3085306
